Paper: PMC9792412
Gene lists read by software from the paper's tables and supplementary files (Rummagene). Names were converted to human gene symbols, whatever the organism studied; row order is not kept.

Column: 10654_2022_918_MOESM1_ESM.xlsx-S3_Shared_genes_AD_BMI-Table_S3_Genes_shared_between_AD_and_BMI
Caption: Supplementary file1 (XLSX 1123 kb)
Genes (168): ACP2 ADGRF1 ADGRF4 ADGRF5 AGBL2 APOBEC2 APOC1 APOC2 APOC4 APOE ARFGAP2 ARHGAP1 ATG13 ATXN3 BCAM BLID BNIP3L C1QTNF4 C1orf116 C1orf74 C4BPA C4BPB CADM4 CAMK1G CCDC25 CCDC81 CCDC83 CCDC89 CD2AP CD34 CD46 CD55 CEACAM21 CEACAM3 CELF1 CENPQ CHRNA2 CKAP5 CLPTM1 CLU CPSF2 CR1 CR1L CR2 CREBZF CRISP2 CRISP3 CSTPP1 CXCL17 DAAM2 DACT3 DDB2 DLG2 DMPK DMRTC2 EED EIF2D EML2 EPHX2 ERCC1 F2 FAM180B FNBP4 FOSB FRS3 FZD4 G0S2 GLP1R GLYAT GLYATL3 GRIK4 GRIN3B HIKESHI HSD11B1 IRF6 KBTBD4 KCNK16 KCNK17 KLC3 LAMB3 LGMN LIPE LRFN2 LRP4 LYPD4 MADD MAPKAPK2 MDK ME3 MEP1A MMUT MOCS1 MPEG1 MTCH2 MYBPC3 MYPOP NDUFB1 NDUFS3 NECTIN2 NFASC NFYA NR1H3 NUP160 OARD1 OPN5 OR4D10 OR4D11 OR4D6 OR5A1 OR5AN1 PACSIN3 PATL1 PBK PCF11 PFKFB2 PGC PGK2 PICALM PLXNA2 POLR1G POLR2E PPP1R13L PRICKLE4 PRSS23 PSMC3 PTCHD4 PTK2B PTPMT1 PTPRJ PVR QPCTL RAB30 RAPSN RELB RHAG RIN3 RTN2 SAYSD1 SC5D SERTAD4 SLC39A13 SMG9 SNRPD2 SORL1 SPI1 SYMPK SYTL2 TCN1 TDRD6 TMEM126A TMEM126B TNFRSF21 TOMM40 TOMM6 TRAF3IP3 TREM1 TREM2 TREML1 TRIM35 TSPO2 UNC5CL UTP25 YOD1 ZNF155 ZNF221 ZNF225 ZNF408 ZNF428

Column: 10654_2022_918_MOESM1_ESM.xlsx-S4_Shared_genes_AD_WHRadjBMI-Table_S4_Genes_shared_between_AD_and_WHRadjBMI
Caption: Supplementary file1 (XLSX 1123 kb)
Genes (63): ACP2 AGBL2 APOC1 APOC2 APOC4 APOE ARFGAP2 ARHGAP1 ATG13 BCAM BNIP3L C1QTNF4 CELF1 CKAP5 CLPTM1 CSTPP1 DDB2 DMPK EML2 ERCC1 F2 FAM180B FNBP4 FOSB FRS3 KBTBD4 LRP4 MADD MS4A12 MS4A5 MTCH2 MYBPC3 NDUFS3 NECTIN2 NFASC NFYA NR1H3 NUP160 OARD1 PACSIN3 PGC POLR1G PPP1R13L PRICKLE4 PSMC3 PTK2B PTPMT1 PTPRJ PVR QPCTL RAPSN RELB RTN2 SLC39A13 SNRPD2 SPI1 SYMPK TOMM40 TOMM6 TREM1 TRIM35 ZNF225 ZNF408
